Paper: PMC6369914
Source: Rummagene, which extracts columns of genes from supplementary tables. Genes are given as human symbols even where the study used another organism, and not in the table's order.

Column: v1.xml-Table_4-Gene
Genes (9): CDC123, ESRRG, HERC3, PTPRG, RYR2, SLIT3, SNX30, WWOX, ZNF385D
